Source: Rummagene, which extracts columns of genes from supplementary tables. Genes are given as human symbols even where the study used another organism, and not in the table's order.

Genes (5): DENND2B, MMP11, SDCBP, ST14, ST7
Column: 12879_2024_Article_10423.nxml-Table_1-Subtype

Paper: PMC11800531
